Paper: PMC6981202
Source: Rummagene, which extracts columns of genes from supplementary tables. Genes are given as human symbols even where the study used another organism, and not in the table's order.

Column: 41467_2019_Article_13869.nxml--Unnamed_0
Caption: specifically altered in healthy volunteers that were not changed in metabolically impaired individuals (Table **4**)  Genes non-responsive to exercise in metabolically impaired individualsGUCY1B1KANSL3ARNTTOP2BIGIPCOL6A6APLNRCOL4A2PTGDSABCG1
Genes (10): COL4A2, IGIP, ABCG1, GUCY1B1, PTGDS, TOP2B, ARNT, KANSL3, APLNR, COL6A6

Column: 41467_2019_13869_MOESM6_ESM.xlsx-Fig3E-Gene
Genes (9): CCL2, CXCL1, TNF, IL12A, MSTN, IL6, CXCL8, CX3CL1, CXCL2

Column: 41467_2019_13869_MOESM6_ESM.xlsx-Fig5d-dCt; 41467_2019_13869_MOESM6_ESM.xlsx-Fig5e-Unnamed_0
Genes (30): H1-2, ATF3, MSTN, LMOD1, AMOTL2, VAMP5, GADD45A, ARRDC2, TMEM120A, SH2B3, SLC16A3, UCK2, CIART, THBS4, MAFF, CHRNA1, CDK2, NRAP, MTFP1, NMRK2, SCN1B, EXTL1, TMT1B, DDIT4, BGN, ZNF784, PFKFB3, FSIP1, SLC38A4, CHAF1B

Column: 41467_2019_13869_MOESM6_ESM.xlsx-SuppFig3C-E-Unnamed_0
Genes (54): PPARGC1A, ATF3, ARRDC2, CYP1B1, GADD45G, ZNF784, SCN1B, CHRDL2, RORA, MYH8, UCK2, NR4A3, H1-2, TMEM120A, SLC38A4, TNFRSF12A, CDK2, TPRG1, RGS2, THBS4, CXCL2, TMT1B, SH2B3, MTFP1, AMOTL2, EXTL1, ANKRD1, CHAF1B, CIART, CA4, MUC20, SLC16A3, GADD45A, EGR1, BGN, CARD10, LMOD1, MSTN, BRSK2, ZNF331, LRRC66, PFKFB3, FOS, NRAP, MAFF, FYTTD1, CHRNA1, CCN1, TMEM253, VAMP5, FSIP1, DDIT4, IRF1, NMRK2
